Source: Rummagene, which extracts columns of genes from supplementary tables. Genes are given as human symbols even where the study used another organism, and not in the table's order.

Genes (655): ABCA7, ABCE1, ABCF2, ABCF2-H2BK1, ABHD4, ABTB1, ACAD8, ACSF2, ADAM15, ADD1, ADGRL1, AEN, AHNAK, AHSA1, ALDH18A1, ALDH1A1, ALDH1B1, ALDH3B1, ALOX5AP, AMD1, AMY1C, ANG, ANKLE1, ANKRD13A, ANXA1, ANXA2, ANXA5, AP1S2, APH1B, APOL2, APPL1, ARHGAP25, ARHGAP26, ARHGAP33, ARHGEF3, ARL8A, ARPC5, ARPC5L, ARSD, ASB8, ASIC1, ASPNAT, ATAD3A, ATAD3B, ATG13, ATOSA, BBS2, BCCIP, BIN2, BKGD, BMF, BOP1, BRD8, BRD9, BRIX1, BUD23, C11orf21, C1RL, C2CD5, C4orf33, C6orf89, C8orf33, CACYBP, CALCOCO1, CALHM2, CALR, CAMKK1, CAPN1, CAPN2, CARD6, CARHSP1, CAT, CBLB, CBS, CBX6, CCDC124, CCDC28A, CCDC78, CCDC86, CCND1, CCNDBP1, CCNG1, CCNG2, CCT2, CCT3, CCT5, CCT6A, CCT7, CD101, CD244, CD320, CD37, CD86, CD9, CDC25A, CDC25C, CDC42EP1, CDKN2D, CENPV, CFP, CGNL1, CHCHD4, CHID1, CHMP1B, CHRFAM7A, CHST10, CHST2, CILK1, CISH, CKAP4, CLDN7, CLPTM1L, CMTM6, CNOT12, COASY, COL27A1, COL8A2, COPA, CPNE7, CPQ, CRAT, CREBL2, CREBRF, CSF1R, CSF2RA, CTDSP1, CTDSP2, CTNNA1, CTNND1, CTPS1, CXCL1, CXCL8, CXCR2, CYB5D2, CYBRD1, CYCS, DAAM1, DDN, DDX18, DDX21, DENND1B, DENND5A, DES, DESI1, DFFB, DHRS12, DHX15, DHX30, DHX9, DIPK1B, DISP2, DNAJA1, DNAJC2, DNAJC5B, DNASE1, DNASE1L1, DNTTIP2, DOCK11, DOCK8, DPAGT1, DPH6, DST, DUSP16, DUSP2, DUSP9, DYNC1I2, E2F4, EBNA1BP2, EEF2KMT, EFCAB7, EIF3B, EIF4A3, EIF4E, ELAVL1, ELF4, ENG, ENGASE, ENHO, ENTR1, EPB41L3, ESRRA, ESYT1, ETF1, EVI2A, EVI2B, EXOC4, EXOSC2, FAM228B, FAM89A, FARSA, FBL, FBRSL1, FGD3, FIG4, FKBP11, FKBP4, FLOT2, FLT3, FMNL1, FMO5, FOSL1, FOXO3, FOXO4, FOXRED2, FTSJ1, GAL, GALE, GBGT1, GBP3, GCA, GCFC2, GEMIN4, GEMIN5, GIT2, GLG1, GLIPR1, GLRX, GMPPB, GNAI2, GNB5, GOLGB1, GOSR2, GPR18, GPR183, GRPEL1, GSAP, GTF2A2, GTF3A, GTPBP2, H1-0, HACD4, HBP1, HCK, HECA, HGSNAT, HINT3, HNRNPAB, HSD11B1, HSD17B11, HSP90AA1, HSPA8, HSPA9, HSPE1, HSPH1, HYAL2, HYOU1, HYPK, IARS1, ICA1, ID1, IFIT2, IFRD2, IL16, IL3RA, IL6R, IMP4, IPCEF1, IPO4, IQGAP1, IQGAP3, IQSEC2, IRAG2, JAK2, JAZF1, JMJD4, JUN, KAT2B, KAZN, KCTD15, KIF20A, KIF3C, KIFAP3, KIFBP, KIFC1, KLF2, KLF6, KLF7, KLHDC2, KLHL13, KLHL17, KLHL24, LAPTM4A, LETM1, LETMD1, LGALS12, LILRB4, LIPA, LMBR1L, LMBRD1, LPXN, LRFN4, LRP10, LRP8, LRRC59, LRRK2, LTBR, LTK, LYAR, LYRM9, MADD, MAK16, MAN1A1, MAN2A2, MANF, MAP3K3, MARCKSL1, MARF1, MAT2A, MBOAT1, ME2, METRN, METTL21A, METTL2B, MFSD2A, MFSD6, MIEF1, MIER2, MILR1, MIMS1, MINDY1, MIX23, MMP24OS, MMUT, MRPL3, MRPS26, MRTO4, MS4A14, MTA1, MTAP, MTHFR, MTMR10, MTMR11, MTSS2, MUC1, MXD3, MYH9, MYL9, MYO1G, MYOF, MYPOP, N4BP2L1, NAA10, NAB2, NAGK, NAIP, NBR1, NCLN, NCOA3, NCS1, NDUFAF8, NEIL2, NHSL3, NIFK, NIP7, NIPA2, NIPAL3, NLRP1, NMB, NME4, NOC2L, NOL11, NOL4L, NOP56, NOP58, NPAS1, NPC2, NPM3, NR1H3, NSMF, NSUN2, NT5DC2, NUDC, NUDT7, NUDT8, NUMA1, NUPR1, OAF, ODC1, OPN3, ORAI2, OSBPL11, OTUD1, P2RX5, PAG1, PAICS, PARP4, PBXIP1, PCMTD1, PCMTD2, PCOLCE2, PDCD2L, PDIA6, PDLIM1, PDZD7, PECAM1, PER1, PERP, PES1, PEX2, PFKM, PGAM5, PHF5A, PIK3IP1, PIM2, PIM3, PINK1, PIPOX, PLAU, PLD1, PLD4, PLD6, PLP2, PLTP, PNN, PNO1, PNPLA8, PNRC1, PNRC2, POC5, PODXL2, POLR1E, POLR1G, POLR3G, POLR3GL, POLR3H, POP1, POP7, PPAN, PPIF, PPP1R16A, PREB, PRELID1, PREX1, PRKAR2B, PRMT1, PRMT2, PROCR, PROS1, PRR5, PSEN1, PSMD3, PSME3, PSMG1, PTDSS1, PTEN, PTGES2, PTK6, PTOV1, PTPN7, PUM3, PUS1, PUS7, QSOX2, RAB11FIP1, RAB3GAP1, RAB5B, RABGGTB, RAC3, RAI14, RANBP1, RARS1, RASSF2, RCAN3, RCC1, RDH11, RECQL, RELL2, REPIN1, RESF1, RETREG1, REXO4, RHEX, RHOA, RHOB, RHOT2, RIGI, RMDN1, RNASE4, RNF13, RNF166, RNF213, RPS10-NUDT3, RPUSD1, RRM2B, RRP1, RRP1B, RRP7A, RSAD2, RSPH3, RUNX2, RUVBL1, S100A10, SAMD1, SAMD10, SAMD9, SAMD9L, SARAF, SART1, SCARB1, SCARF2, SCLY, SDCBP, SECTM1, SELPLG, SEPHS1, SERINC1, SERPINH1, SF3B3, SGCB, SH2D3C, SH3BGRL, SHTN1, SIRPB2, SLA, SLC17A9, SLC1A4, SLC25A15, SLC25A22, SLC26A6, SLC2A11, SLC38A5, SLC39A14, SLC43A3, SLC45A3, SLC4A2, SLC5A6, SLC6A8, SLC7A5, SLCO4A1, SLFN5, SLU7, SMIM14, SMPDL3A, SNRPB2, SORD, SOS2, SPG11, SPINDOC, SPON2, SPR, SPTAN1, SRM, SRPRB, SRSF7, SRSF9, SSBP2, ST3GAL4, ST6GALNAC4, ST6GALNAC6, STAG3, STAT2, STIP1, STK38, STRADA, STRAP, STUB1, STX12, STX7, SUN2, SUSD1, SWT1, SYNE1, SYT11, TAGAP, TARDBP, TBC1D12, TCOF1, TCP1, TCTA, TDG, TEAD4, TFRC, TGFBI, TGIF1, THBS3, TIMCC, TIMM17A, TIMM44, TIMM50, TIMP2, TLCD3A, TLR1, TLR6, TMBIM1, TMEM18, TMEM201, TMEM229B, TMT1A, TMX2, TNFRSF12A, TNFSF10, TNFSF13B, TNPO2, TOMM22, TOMM34, TOMM40, TONSL, TP53I3, TP53INP1, TRAF3, TRAF3IP3, TRAF4, TRAP1, TRIM13, TRIM38, TRIM4, TRIOBP, TRIQK, TRMT2A, TSC22D3, TSPAN31, TSPAN4, TSR1, TTLL4, TUB, TUBA1A, TUBG1, TWNK, TXNDC5, TXNIP, UBE2H, UBE2M, UBR2, UCK2, UQCC6, URB2, USP36, USP39, UTP15, UTP4, VDAC1, VIM, VPS13C, VPS9D1, WASF2, WASF3, WBP1L, WDR3, WDR4, WDR5, WDR75, WDR77, WDTC1, WIPI2, XPO6, YBX3, YPEL3, YPEL5, YTHDF1, ZBTB38, ZC3H6, ZMYND19, ZNF75D, ZNF823, ZNF846
Column: BNEO_NEO-2026-001080R1-mmc2.xlsx-AML3_GGTI2133vs_VEH-ensembl_gene_id

Genes (666): ABCA7, ABCE1, ABCF2, ABCF2-H2BK1, ABHD4, ABTB1, ACAD8, ACSF2, ADAM15, ADD1, ADGRL1, AEN, AHNAK, AHSA1, ALDH18A1, ALDH1A1, ALDH1B1, ALDH3B1, ALOX5AP, AMD1, AMY1C, ANG, ANKLE1, ANKRD13A, ANXA1, ANXA2, ANXA5, AP1S2, APH1B, APOL2, APPL1, ARHGAP25, ARHGAP26, ARHGAP33, ARHGEF3, ARL8A, ARPC5, ARPC5L, ARSD, ASB8, ASIC1, ASPNAT, ATAD3A, ATAD3B, ATG13, ATOSA, BBS2, BCCIP, BIN2, BKGD, BMF, BOP1, BRD8, BRD9, BRIX1, BUD23, C11orf21, C1RL, C2CD5, C4orf33, C6orf89, C8orf33, CACYBP, CALCOCO1, CALHM2, CALR, CAMKK1, CAPN1, CAPN2, CARD6, CARHSP1, CAT, CBLB, CBS, CBX6, CCDC124, CCDC28A, CCDC78, CCDC86, CCND1, CCNDBP1, CCNG1, CCNG2, CCT2, CCT3, CCT5, CCT6A, CCT7, CD101, CD244, CD320, CD37, CD86, CD9, CDC25A, CDC25C, CDC42EP1, CDKN2D, CENPV, CFP, CGNL1, CHCHD4, CHID1, CHMP1B, CHRFAM7A, CHST10, CHST2, CILK1, CISH, CKAP4, CLDN7, CLPTM1L, CMTM6, CNOT12, COASY, COL27A1, COL8A2, COPA, CPNE7, CPQ, CRAT, CREBL2, CREBRF, CSF1R, CSF2RA, CTDSP1, CTDSP2, CTNNA1, CTNND1, CTPS1, CXCL1, CXCL8, CXCR2, CYB5D2, CYBRD1, CYCS, DAAM1, DDAH2, DDN, DDX18, DDX21, DENND1B, DENND5A, DES, DESI1, DFFB, DHRS12, DHX15, DHX30, DHX9, DIPK1B, DISP2, DNAJA1, DNAJC2, DNAJC5B, DNASE1, DNASE1L1, DNTTIP2, DOCK11, DOCK8, DPAGT1, DPH6, DST, DUSP16, DUSP2, DUSP9, DYNC1I2, E2F4, EBNA1BP2, EEF2KMT, EFCAB7, EIF3B, EIF4A3, EIF4E, ELAVL1, ELF4, ENG, ENGASE, ENHO, ENTR1, EPB41L3, ESRRA, ESYT1, ETF1, EVI2A, EVI2B, EXOC4, EXOSC2, FAM228B, FAM89A, FARSA, FBL, FBRSL1, FGD3, FIG4, FKBP11, FKBP4, FLOT2, FLT3, FMNL1, FMO5, FOSL1, FOXO3, FOXO4, FOXRED2, FTSJ1, GAL, GALE, GBGT1, GBP3, GCA, GCFC2, GEMIN4, GEMIN5, GIT2, GLG1, GLIPR1, GLRX, GMPPB, GNAI2, GNB5, GNL1, GOLGB1, GOSR2, GPR18, GPR183, GPSM3, GRPEL1, GSAP, GTF2A2, GTF3A, GTPBP2, H1-0, HACD4, HBP1, HCK, HECA, HGSNAT, HINT3, HNRNPAB, HSD11B1, HSD17B11, HSP90AA1, HSPA8, HSPA9, HSPE1, HSPH1, HYAL2, HYOU1, HYPK, IARS1, ICA1, ID1, IFIT2, IFRD2, IL16, IL3RA, IL6R, IMP4, IPCEF1, IPO4, IQGAP1, IQGAP3, IQSEC2, IRAG2, JAK2, JAZF1, JMJD4, JUN, KAT2B, KAZN, KCTD15, KIF20A, KIF3C, KIFAP3, KIFBP, KIFC1, KLF13, KLF2, KLF6, KLF7, KLHDC2, KLHL13, KLHL17, KLHL24, LAIR1, LAPTM4A, LETM1, LETMD1, LGALS12, LILRB4, LIPA, LMBR1L, LMBRD1, LPXN, LRFN4, LRP10, LRP8, LRRC59, LRRK2, LTBR, LTK, LYAR, LYRM9, MADD, MAK16, MAN1A1, MAN2A2, MANF, MAP3K3, MARCKSL1, MARF1, MAT2A, MBOAT1, ME2, METRN, METTL21A, METTL2B, MFSD2A, MFSD6, MIEF1, MIER2, MILR1, MIMS1, MINDY1, MIX23, MMP24OS, MMUT, MRPL3, MRPS26, MRTO4, MS4A14, MTA1, MTAP, MTHFR, MTMR10, MTMR11, MTSS2, MUC1, MXD3, MYH9, MYL9, MYO1G, MYOF, MYPOP, N4BP2L1, NAA10, NAB2, NAGK, NAIP, NBR1, NCLN, NCOA3, NCS1, NDUFAF8, NEIL2, NHSL3, NIFK, NIP7, NIPA2, NIPAL3, NLRP1, NMB, NME4, NOC2L, NOL11, NOL4L, NOP56, NOP58, NPAS1, NPC2, NPM3, NR1H3, NRM, NSMF, NSUN2, NT5DC2, NUDC, NUDT7, NUDT8, NUMA1, NUPR1, OAF, ODC1, OPN3, ORAI2, OSBPL11, OSCAR, OTUD1, P2RX5, PAG1, PAICS, PARP4, PBXIP1, PCMTD1, PCMTD2, PCOLCE2, PDCD2L, PDIA6, PDLIM1, PDZD7, PECAM1, PER1, PERP, PES1, PEX2, PFKM, PGAM5, PHF5A, PIK3IP1, PIM2, PIM3, PINK1, PIPOX, PLAU, PLD1, PLD4, PLD6, PLP2, PLTP, PNN, PNO1, PNPLA8, PNRC1, PNRC2, POC5, PODXL2, POLR1E, POLR1G, POLR3G, POLR3GL, POLR3H, POP1, POP7, PPAN, PPIF, PPP1R16A, PREB, PRELID1, PREX1, PRKAR2B, PRMT1, PRMT2, PROCR, PROS1, PRR5, PSEN1, PSMD3, PSME3, PSMG1, PTDSS1, PTEN, PTGES2, PTK6, PTOV1, PTPN7, PUM3, PUS1, PUS7, PYCR3, QSOX2, RAB11FIP1, RAB3GAP1, RAB5B, RABGGTB, RAC3, RAI14, RANBP1, RARS1, RASSF2, RCAN3, RCC1, RDH11, RECQL, RELL2, REPIN1, RESF1, RETREG1, REXO4, RHEX, RHOA, RHOB, RHOT2, RIGI, RMDN1, RNASE4, RNF13, RNF166, RNF213, RPS10-NUDT3, RPS17, RPUSD1, RRM2B, RRP1, RRP1B, RRP7A, RSAD2, RSPH3, RUNX2, RUVBL1, S100A10, SAMD1, SAMD10, SAMD9, SAMD9L, SARAF, SART1, SCARB1, SCARF2, SCLY, SDCBP, SECTM1, SELPLG, SEPHS1, SERINC1, SERPINH1, SF3B3, SGCB, SH2D3C, SH3BGRL, SHTN1, SIRPB2, SLA, SLC17A9, SLC1A4, SLC25A15, SLC25A22, SLC26A6, SLC2A11, SLC38A5, SLC39A14, SLC43A3, SLC45A3, SLC4A2, SLC5A6, SLC6A8, SLC7A5, SLCO4A1, SLFN5, SLU7, SMIM14, SMPDL3A, SNRPB2, SORD, SOS2, SPG11, SPINDOC, SPON2, SPR, SPTAN1, SRM, SRPRB, SRSF7, SRSF9, SSBP2, ST3GAL4, ST6GALNAC4, ST6GALNAC6, STAG3, STAT2, STIP1, STK38, STRADA, STRAP, STUB1, STX12, STX7, SUN2, SURF4, SUSD1, SWT1, SYNE1, SYT11, TAGAP, TARDBP, TBC1D12, TCOF1, TCP1, TCTA, TDG, TEAD4, TFRC, TGFBI, TGIF1, THBS3, TIMCC, TIMM17A, TIMM44, TIMM50, TIMP2, TLCD3A, TLR1, TLR6, TMBIM1, TMEM18, TMEM201, TMEM229B, TMT1A, TMX2, TNFRSF12A, TNFSF10, TNFSF13B, TNPO2, TOMM22, TOMM34, TOMM40, TONSL, TP53I3, TP53INP1, TRAF3, TRAF3IP3, TRAF4, TRAP1, TRIM13, TRIM38, TRIM4, TRIM69, TRIOBP, TRIQK, TRMT2A, TSC22D3, TSPAN31, TSPAN4, TSR1, TTLL4, TUB, TUBA1A, TUBG1, TWNK, TXNDC5, TXNIP, UBE2H, UBE2M, UBR2, UCK2, UQCC6, URB2, USP36, USP39, UTP15, UTP4, VDAC1, VIM, VPS13C, VPS9D1, WASF2, WASF3, WBP1L, WDR3, WDR4, WDR5, WDR75, WDR77, WDTC1, WIPI2, XPO6, YBX3, YPEL3, YPEL5, YTHDF1, ZBTB38, ZC3H6, ZMYND19, ZNF75D, ZNF823, ZNF846
Column: BNEO_NEO-2026-001080R1-mmc2.xlsx-AML3_GGTI2133vs_VEH-SYMBOL

Genes (1081): AACS, AAMDC, AATF, ABCA7, ABCC10, ABCD3, ABCD4, ABCE1, ABHD16A, ABHD4, ABRACL, ABTB1, ACAA1, ACADM, ACAT2, ACCS, ACE, ACOT9, ACP6, ACSS1, ACSS2, ACTB, ACTG1, ACTL6A, ACTN1, ACTR2, ACTR3, ADAM28, ADAM8, ADAMTS10, ADCY6, ADGRE5, ADGRG1, ADHFE1, ADIPOR2, ADM, ADSL, AFG3L2, AHCYL1, AHNAK, AHSA1, AK2, ALDH18A1, ALDH4A1, ALG8, ALKBH7, ALYREF, AMY2B, ANGPT2, ANKRD13D, ANP32A, ANP32E, API5, APLF, APLP2, APPL2, ARHGAP25, ARHGAP33, ARHGDIB, ARIH2, ARL8B, ARMC6, ARMC7, ARPC2, ARPC4, ARPC5, ARPC5L, ARRDC3, ASL, ASNS, ATAD2, ATG7, ATIC, ATN1, ATOSA, ATOSB, ATP1B1, ATP1B3, ATP23, ATP5F1B, ATP5MC1, ATP5MC3, ATP5PF, ATP6V0A1, ATP6V0E1, ATP6V1B2, ATPSCKMT, AURKA, BACE1, BAG1, BATF, BBC3, BBS2, BCAM, BCAT1, BCCIP, BCL7C, BIN2, BIRC5, BLOC1S6, BLTP1, BMF, BOLA2B, BOLA3, BORCS6, BRCA1, BRIX1, BSDC1, BTBD3, BTG1, BTG2, BUB1, BUB1B, BZW1, C11orf21, C12orf76, C1QBP, C3orf62, C8orf33, C9orf78, CACYBP, CALCOCO1, CALR, CAMK1, CAMLG, CAMTA2, CANX, CAPG, CAPZA1, CAPZB, CARD19, CARF, CASTOR1, CBFB, CBS, CCDC124, CCDC47, CCDC86, CCDC92, CCNDBP1, CCNG2, CCR7, CCRL2, CCT4, CCT5, CCT6A, CCT7, CCT8, CD320, CD37, CD46, CD9, CD93, CDC16, CDC25A, CDC42SE1, CDCA3, CDCA4, CDCA7L, CDH5, CDK1, CDK2AP1, CDK2AP2, CDK4, CDKN2A, CDV3, CEBPZ, CEBPZOS, CENPA, CENPM, CENPW, CEP162, CERCAM, CERS4, CERT1, CFAP298, CFAP298-TCP10L, CFL1, CHAC2, CHAF1A, CHCHD1, CHCHD4, CHKB, CHORDC1, CHP1, CIAPIN1, CIC, CIITA, CISD2, CIZ1, CLCN6, CLDN15, CLEC2B, CLK4, CLN6, CLPX, CLTA, CLYBL, CMSS1, CNBP, CNN2, CNOT9, CNPPD1, COA1, COA4, COA5, CORO1C, COTL1, COX20, COX5A, COX5B, COX7B, COX8A, CPNE1, CPSF2, CPT1B, CRACR2B, CRAMP1, CREB3L2, CREB3L4, CRYL1, CRYZL1, CSE1L, CT45A5, CTDSP2, CTPS1, CTSC, CTSD, CTSH, CTTN, CTTNBP2, CYB5D2, CYC1, CYCS, CYP1A1, CYP51A1, CYSLTR1, CYTH1, CYTH2, CYTL1, DALRD3, DARS1, DARS2, DAZAP1, DCAF11, DCAF13, DCAF6, DCAF8, DCUN1D5, DDX1, DDX18, DDX19A, DDX21, DDX46, DDX60, DESI2, DFFA, DGKA, DHCR24, DHCR7, DHFR, DHRS12, DHX15, DHX58, DIP2A, DKC1, DLD, DLST, DMAC1, DMTF1, DNAJA1, DNAJB11, DNAJC18, DNAJC2, DNAJC8, DNPH1, DPEP2, DSCC1, DTL, DUSP22, DUSP5, EBNA1BP2, EBP, ECH1, EED, EEF1E1, EFTUD2, EIF2S2, EIF2S3, EIF3B, EIF3I, EIF4A3, EIF4E, EIF4EBP1, EIF4G2, EIF4H, EIF5, EIF5A, ELAVL1, ELOC, ELOVL1, ELOVL6, EMG1, EML2, EMP3, ENDOV, ENOPH1, ENTREP3, EPM2AIP1, EPRS1, ERG28, ERGIC3, ERH, ERMAP, ERV3-1, ETF1, ETFA, ETV6, EVI2A, EXO1, F2RL3, FABP5, FADS1, FADS2, FAH, FAM107B, FAM156A, FAM168B, FAM171A2, FAM216A, FAM219B, FAM227B, FAM47E, FAM89B, FANCD2, FARSA, FARSB, FASN, FBXL8, FBXO4, FDFT1, FDPS, FDXR, FEN1, FERRY3, FH, FHIP1B, FHL2, FIRRM, FKBP4, FLT4, FSBP, FSCN1, FST, FTH1, FUBP1, G3BP1, GADD45GIP1, GALT, GARS1, GBA2, GBP4, GCSH, GDF15, GDI1, GDPD5, GEMIN4, GFI1, GFM1, GGA1, GIMAP7, GINS4, GIT1, GLA, GLO1, GLRX5, GMDS, GMPS, GNG5, GNL3, GNL3L, GNPDA1, GOLGA8N, GORASP2, GOSR2, GOT2, GPATCH4, GPR137, GPR174, GSPT1, GSR, GSTM2, GTF2H1, GTPBP4, GTPBP8, H1-0, H2AC6, H2AZ1, H2BC12, HACD3, HAT1, HDAC2, HDAC7, HELLS, HERC1, HGSNAT, HHEX, HILPDA, HMG20B, HMGCR, HMGCS1, HNRNPA3, HNRNPAB, HNRNPD, HNRNPDL, HNRNPH3, HNRNPL, HNRNPM, HNRNPU, HOPX, HPDL, HPRT1, HS6ST1, HSD17B7, HSDL1, HSF4, HSP90AA1, HSP90B1, HSPA4, HSPA5, HSPA8, HSPA9, HSPD1, HSPE1, HSPH1, HVCN1, IARS1, ICAM4, ID1, IDH1, IDH3A, IDI1, IFI30, IFI6, IFRD1, IFT52, IFT74, IGBP1, IGHMBP2, IGIP, IGLL1, IL11RA, IL17RE, IL18, IL18BP, IL32, IL3RA, ILF3, INSIG1, IPO11, IPO4, IPO5, IQGAP3, IRF7, IRF9, ISG15, ITGAM, IZUMO4, JMJD8, JPT1, JPT2, JTB, KARS1, KATNAL2, KCNAB2, KCTD2, KCTD21, KCTD7, KDM4A, KIF2C, KIF5B, KLC4, KLF2, KLF3, KLF6, KLF7, KLRG1, KPNA2, KPNA3, KRCC1, KRT79, KRTCAP3, KSR1, LACTB2, LAMP2, LAPTM4B, LCAT, LCP1, LDHA, LDHB, LDLR, LENG8, LIMA1, LIMS1, LIPA, LMNB1, LMNB2, LMO2, LOC128706666, LPAR2, LRCH4, LRIF1, LRPAP1, LRRC58, LRRC59, LRRC8D, LSM12, LSM3, LSS, LYAR, LYRM1, LYRM9, LZTS3, M6PR, MAD1L1, MAD2L1, MADD, MAGED2, MAN1B1, MANF, MAPK1IP1L, MAPKAP1, MAPKAPK3, MAPKBP1, MAPRE1, MARCHF2, MAU2, MBD5, MBD6, MCF2L, MCM10, MCM2, MCM3, MCM4, MCM5, MCM6, MCM8, MCTS1, MCTS2, MEST, METTL21A, MEX3B, MFN2, MGST2, MICAL2, MICOS10, MIF, MIIP, MIMS1, MLLT3, MMAB, MME, MORF4L2, MPDU1, MPZL2, MPZL3, MRNIP, MROH1, MRPL12, MRPL13, MRPL16, MRPL19, MRPL3, MRPL30, MRPL35, MRPL37, MRPL47, MRPL48, MRPS12, MRPS30, MRPS34, MRTO4, MSH6, MSI2, MSMO1, MST1, MTAP, MTCH2, MTFP1, MTHFD1, MTHFD1L, MTHFD2, MTMR1, MVB12A, MVD, MVK, MXD4, MYBL2, MYDGF, MYL5, MYLK, MYO15B, MYORG, NAA15, NAA50, NARS1, NAT10, NCAPH, NDC1, NDRG1, NDUFA5, NDUFA8, NDUFA9, NDUFAB1, NDUFAF2, NDUFAF3, NDUFAF8, NDUFB2, NDUFS5, NDUFS6, NECAP2, NEK8, NFIL3, NFKBIB, NHLRC3, NHP2, NIP7, NIPA2, NISCH, NLGN1, NLRP1, NMD3, NME1, NOC2L, NOL10, NOL11, NOL3, NOLC1, NOP14, NPDC1, NPIPA6, NPR2, NR1H3, NR2C2, NRBP1, NRBP2, NSDHL, NSFL1C, NSUN2, NT5M, NTS, NUCLEOLIN, NUDC, NUDCD1, NUDT13, NUDT16, NUDT7, NUDT8, NUMA1, NUP107, NUP155, NUTF2, OAS2, ODC1, OGA, OPN3, ORAI3, ORC2, OS9, OSBPL1A, OSGIN1, P2RX1, P3H1, P4HTM, PA2G4, PABPC1L, PACS2, PADI4, PAICS, PAK1IP1, PAN2, PAPOLA, PAQR8, PARP3, PARVB, PCF11, PCNT, PCYOX1, PCYOX1L, PCYT2, PDAP1, PDCD4, PDE1B, PDIA3, PDIA4, PDIA6, PET117, PEX12, PFDN2, PFKP, PFN1, PGAM1, PGAM5, PGD, PHGDH, PHLDA2, PHYKPL, PIAS2, PIGG, PIGU, PIK3CB, PINK1, PKD1, PLA2G6, PLAU, PLCG2, PLD2, PLEC, PLEKHB2, PLK1, PMPCA, PNO1, PNP, PNPLA2, PNPLA6, POLA2, POLE3, POLR1G, POLR2C, POLR3K, POR, PPAT, PPP1CC, PPP2R3C, PPP3R1, PRDX1, PRDX3, PRDX4, PRIM1, PRKAG1, PRKAR1B, PRMT2, PRMT3, PRPF19, PRPS1, PRPS2, PRR11, PRTFDC1, PSMA3, PSMA4, PSMA6, PSMB2, PSMB8, PSMB9, PSMC2, PSMD12, PSMD13, PSMD7, PSMD8, PSME3, PSMG1, PTBP1, PTGES3, PTGES3L, PTP4A1, PTPMT1, PTPN18, PTPN22, PXMP2, PXN, PYCR2, PYM1, RAB11FIP3, RAB33B, RAB4B, RAB5B, RAB6A, RAB7A, RABAC1, RAD18, RAD23B, RAI1, RALA, RALGDS, RANBP1, RANGRF, RAP1GAP2, RBM12, RBM34, RBM5, RDH11, RETREG3, RETSAT, RFC3, RFC5, RFLNB, RFTN1, RHOA, RINL, RIPOR2, RNASEH1, RNASEH2C, RNF135, RNF144A, RNF145, RNF44, RNFT1, ROGDI, RPA2, RPIA, RPL22L1, RPN1, RPP30, RPS10-NUDT3, RPS26, RRM1, RRM2, RRP15, RRP7A, RRP9, RRS1, RSRP1, RSU1, RTN2, RUBCN, RUVBL1, RUVBL2, SAT1, SBF2, SCD, SCG5, SCLY, SDF2L1, SEC61B, SEC61G, SEC63, SEL1L3, SELENOS, SENP3, SENP7, SERBP1, SF3A3, SF3B6, SFXN1, SFXN4, SH2B3, SH2D2A, SH3BP5, SH3YL1, SHCBP1, SHQ1, SIAE, SIGLEC6, SIRT2, SKA3, SKP2, SLAIN2, SLBP, SLC15A3, SLC16A1, SLC16A13, SLC1A5, SLC24A1, SLC25A1, SLC25A10, SLC25A13, SLC25A19, SLC25A23, SLC25A29, SLC25A30, SLC25A32, SLC29A1, SLC29A2, SLC2A1, SLC2A11, SLC2A5, SLC35D2, SLC35E2B, SLC35F2, SLC35G1, SLC38A5, SLC39A14, SLC3A2, SLC43A3, SLC45A3, SLC66A3, SLC71A1, SLC7A5, SLIRP, SMIM26, SMIM30, SMIM48, SMS, SMTN, SNAPC2, SNED1, SNN, SNRNP40, SNRPA1, SNRPE, SNTB1, SNX15, SNX21, SPACA9, SPCS3, SPIN4, SPR, SPTLC2, SQLE, SREBF2, SRM, SRP9, SRRM1, SRSF1, SSRP1, STARD4, STAT1, STAT2, STIP1, STK16, STN1, STOM, STRADA, STT3A, STX16, STX5, SUCNR1, SULT1A4, SUMF2, SUMO3, SUN2, SUPT16H, SUPV3L1, SWI5, SYNJ2BP-COX16, TAF9, TAFAZZIN, TARBP1, TARDBP, TARS1, TATDN1, TBC1D17, TBCB, TBCC, TCP1, TCP11L2, TCTA, TDG, TEFM, TESC, TESK1, TFDP1, TFDP2, THBS3, THOP1, TIGAR, TIMCC, TIMM13, TIMM17A, TIMM23, TIMM44, TIMM50, TIMM8A, TINF2, TIPE2, TIPIN, TM4SF1, TM7SF2, TMED7, TMEM109, TMEM120A, TMEM126B, TMEM134, TMEM273, TMEM43, TMEM50B, TMEM63A, TMEM71, TMEM80, TMUB2, TNFRSF10B, TNFRSF8, TOGARAM1, TOM1L2, TOMM20, TOMM40, TOMM5, TOMM70, TP53I11, TP53I3, TPM4, TPX2, TRAP1, TRIM22, TRIP10, TRMT10B, TSC2, TSC22D3, TSFM, TSLIG3A, TSPAN32, TSR1, TST, TTLL3, TUBA1A, TUBA4A, TVP23C, TXN, TXNDC17, TYMS, UBA2, UBAP2L, UBE2C, UBE2D2, UBE2L3, UCHL5, UNG, UNK, UPF3A, UPK3BL2, UQCR10, UQCRC2, UQCRFS1, UQCRQ, USP1, USP21, USP53, UTP11, UTP18, UTP4, VASP, VDAC1, VEGFA, VEGFB, VMA21, VMA22, VNN2, VOPP1, VPS36, WARS1, WBP1, WDR1, WDR12, WDR4, WDR43, WDR44, WDR45, WDR5B, WDR77, XPC, XPOT, XRCC5, XRCC6, YARS1, YBX1, YJU2B, YPEL3, YPEL5, YWHAE, YWHAG, ZC3H15, ZFP28, ZFP36, ZFYVE19, ZFYVE21, ZMAT1, ZMAT3, ZMPSTE24, ZNF143, ZNF224, ZNF461, ZNF467, ZNF580, ZNF596, ZNF649, ZNF671, ZNF83, ZNF93, ZSCAN9, ZWINT, ZYX
Column: BNEO_NEO-2026-001080R1-mmc2.xlsx-HNT34_PITvs_VEH-ensembl_gene_id

Genes (1107): AACS, AAMDC, AATF, ABCA7, ABCC10, ABCD3, ABCD4, ABCE1, ABHD16A, ABHD4, ABRACL, ABTB1, ACAA1, ACACA, ACADM, ACAT2, ACCS, ACE, ACOT9, ACP6, ACSS1, ACSS2, ACTB, ACTG1, ACTL6A, ACTN1, ACTR2, ACTR3, ADAM28, ADAM8, ADAMTS10, ADCY6, ADGRE5, ADGRG1, ADHFE1, ADIPOR2, ADM, ADSL, AFG3L2, AHCYL1, AHNAK, AHSA1, AK2, ALDH18A1, ALDH4A1, ALG8, ALKBH7, ALYREF, AMY2B, ANGPT2, ANKRD13D, ANP32A, ANP32E, API5, APLF, APLP2, APPL2, ARHGAP11A, ARHGAP25, ARHGAP33, ARHGDIB, ARIH2, ARL8B, ARMC6, ARMC7, ARPC2, ARPC4, ARPC5, ARPC5L, ARRDC3, ASL, ASNS, ATAD2, ATG7, ATIC, ATN1, ATOSA, ATOSB, ATP1B1, ATP1B3, ATP23, ATP5F1B, ATP5MC1, ATP5MC3, ATP5PF, ATP6V0A1, ATP6V0E1, ATP6V1B2, ATPSCKMT, AURKA, B2M, BACE1, BAG1, BATF, BBC3, BBS2, BCAM, BCAT1, BCCIP, BCL7C, BIN2, BIRC5, BLOC1S6, BLTP1, BMF, BOLA2, BOLA2-SMG1P6, BOLA3, BORCS6, BRCA1, BRIX1, BSDC1, BTBD3, BTG1, BTG2, BUB1, BUB1B, BZW1, C11orf21, C12orf76, C1QBP, C3orf62, C8orf33, C9orf78, CACYBP, CALCOCO1, CALR, CAMK1, CAMLG, CAMTA2, CANX, CAPG, CAPZA1, CAPZB, CARD19, CARF, CASTOR1, CBFB, CBS, CCDC124, CCDC47, CCDC86, CCDC92, CCNDBP1, CCNG2, CCR7, CCRL2, CCT4, CCT5, CCT6A, CCT7, CCT8, CD320, CD37, CD46, CD9, CD93, CDC16, CDC25A, CDC42SE1, CDCA3, CDCA4, CDCA7L, CDH5, CDK1, CDK2AP1, CDK2AP2, CDK4, CDKN2A, CDV3, CEBPZ, CEBPZOS, CENPA, CENPM, CENPW, CEP162, CERCAM, CERS4, CERT1, CFAP298, CFAP298-TCP10L, CFL1, CHAC2, CHAF1A, CHCHD1, CHCHD4, CHKB, CHORDC1, CHP1, CIAPIN1, CIC, CIITA, CISD2, CIZ1, CLCN6, CLDN15, CLEC2B, CLK4, CLN6, CLPX, CLTA, CLYBL, CMSS1, CNBP, CNN2, CNOT9, CNPPD1, COA1, COA4, COA5, CORO1C, COTL1, COX20, COX5A, COX5B, COX7B, COX8A, CPNE1, CPSF2, CPT1B, CRACR2B, CRAMP1, CREB3L2, CREB3L4, CRYL1, CRYZL1, CSE1L, CT45A5, CTDSP2, CTPS1, CTSC, CTSD, CTSH, CTTN, CTTNBP2, CYB5D2, CYC1, CYCS, CYP1A1, CYP51A1, CYSLTR1, CYTH1, CYTH2, CYTL1, DALRD3, DARS1, DARS2, DAZAP1, DCAF11, DCAF13, DCAF6, DCAF8, DCUN1D5, DDX1, DDX18, DDX19A, DDX21, DDX24, DDX39B, DDX46, DDX60, DESI2, DFFA, DGKA, DHCR24, DHCR7, DHFR, DHRS12, DHX15, DHX58, DIP2A, DKC1, DLD, DLST, DMAC1, DMTF1, DNAJA1, DNAJB11, DNAJC18, DNAJC2, DNAJC8, DNPH1, DPEP2, DSCC1, DTL, DUSP22, DUSP5, EBNA1BP2, EBP, ECH1, EED, EEF1E1, EFTUD2, EIF2S2, EIF2S3, EIF3B, EIF3I, EIF4A3, EIF4E, EIF4EBP1, EIF4G2, EIF4H, EIF5, EIF5A, ELAVL1, ELOC, ELOVL1, ELOVL6, EMG1, EML2, EMP3, ENDOV, ENOPH1, ENTREP3, EPM2AIP1, EPRS1, ERG28, ERGIC3, ERH, ERMAP, ERV3-1, ETF1, ETFA, ETV6, EVI2A, EXO1, F2RL3, FABP5, FADS1, FADS2, FAH, FAM107B, FAM156A, FAM168B, FAM171A2, FAM216A, FAM219B, FAM227B, FAM47E, FAM89B, FANCD2, FARSA, FARSB, FASN, FBXL8, FBXO4, FDFT1, FDPS, FDXR, FEN1, FERRY3, FH, FHIP1B, FHL2, FIRRM, FKBP4, FLT4, FSBP, FSCN1, FST, FTH1, FUBP1, G3BP1, GADD45GIP1, GALT, GARS1, GBA2, GBP4, GCSH, GDF15, GDI1, GDPD5, GEMIN4, GFI1, GFM1, GGA1, GIMAP7, GINS4, GIT1, GLA, GLO1, GLRX5, GMDS, GMPS, GNG5, GNL3, GNL3L, GNPDA1, GOLGA8N, GORASP2, GOSR2, GOT2, GPATCH4, GPR137, GPR174, GSPT1, GSR, GSTM2, GTF2H1, GTPBP4, GTPBP8, H1-0, H2AC6, H2AZ1, H2BC12, HACD3, HAT1, HCN3, HDAC2, HDAC7, HELLS, HERC1, HGSNAT, HHEX, HILPDA, HLA-DMA, HLA-DPB1, HLA-DRA, HLA-DRB1, HLA-E, HMG20B, HMGCR, HMGCS1, HNRNPA3, HNRNPAB, HNRNPD, HNRNPDL, HNRNPH3, HNRNPL, HNRNPM, HNRNPU, HOPX, HPDL, HPRT1, HS6ST1, HSD17B7, HSDL1, HSF4, HSP90AA1, HSP90B1, HSPA4, HSPA5, HSPA8, HSPA9, HSPD1, HSPE1, HSPH1, HVCN1, IARS1, ICAM4, ID1, IDH1, IDH3A, IDI1, IFI30, IFI6, IFRD1, IFT52, IFT74, IGBP1, IGHMBP2, IGIP, IGLL1, IL11RA, IL17RE, IL18, IL18BP, IL32, IL3RA, ILF3, INSIG1, INTS3, IPO11, IPO4, IPO5, IQGAP3, IRF7, IRF9, ISG15, ITGAM, IZUMO4, JMJD8, JPT1, JPT2, JTB, KARS1, KATNAL2, KCNAB2, KCTD2, KCTD21, KCTD7, KDM4A, KIF2C, KIF5B, KLC4, KLF2, KLF3, KLF6, KLF7, KLRG1, KPNA2, KPNA3, KRCC1, KRT79, KRTCAP3, KSR1, LACTB2, LAIR1, LAMP2, LAPTM4B, LCAT, LCP1, LDHA, LDHB, LDLR, LENG8, LIMA1, LIMS1, LIPA, LMNB1, LMNB2, LMO2, LOC124905564, LOC128706666, LONRF1, LPAR2, LRCH4, LRIF1, LRPAP1, LRRC58, LRRC59, LRRC8D, LSM12, LSM3, LSS, LYAR, LYRM1, LYRM9, LZTS3, M6PR, MAD1L1, MAD2L1, MADD, MAGED2, MAN1B1, MANF, MAPK1IP1L, MAPKAP1, MAPKAPK3, MAPKBP1, MAPRE1, MARCHF2, MAU2, MBD5, MBD6, MCF2L, MCM10, MCM2, MCM3, MCM4, MCM5, MCM6, MCM8, MCTS1, MCTS2, MEST, METTL21A, MEX3B, MFN2, MGST2, MICAL2, MICOS10, MIF, MIIP, MIMS1, MLLT3, MLLT6, MMAB, MME, MORF4L2, MPDU1, MPZL2, MPZL3, MRNIP, MROH1, MRPL12, MRPL13, MRPL16, MRPL19, MRPL3, MRPL30, MRPL35, MRPL37, MRPL47, MRPL48, MRPS12, MRPS30, MRPS34, MRTO4, MSH5, MSH6, MSI2, MSMO1, MST1, MTAP, MTCH2, MTFP1, MTHFD1, MTHFD1L, MTHFD2, MTMR1, MVB12A, MVD, MVK, MXD4, MYBL2, MYDGF, MYL5, MYLK, MYO15B, MYORG, NAA15, NAA50, NARS1, NAT10, NCAPH, NDC1, NDRG1, NDUFA5, NDUFA8, NDUFA9, NDUFAB1, NDUFAF2, NDUFAF3, NDUFAF8, NDUFB2, NDUFS5, NDUFS6, NECAP2, NEK8, NFIL3, NFKBIB, NHLRC3, NHP2, NIP7, NIPA2, NISCH, NLGN1, NLRP1, NLRP7, NMD3, NME1, NOC2L, NOL10, NOL11, NOL3, NOLC1, NOP14, NPDC1, NPEPL1, NPIPA6, NPIPB3, NPR2, NR1H3, NR2C2, NRBP1, NRBP2, NSDHL, NSFL1C, NSUN2, NT5M, NTS, NUCLEOLIN, NUDC, NUDCD1, NUDT13, NUDT16, NUDT7, NUDT8, NUMA1, NUP107, NUP155, NUTF2, OAS2, ODC1, OGA, OPN3, ORAI3, ORC2, OS9, OSBPL1A, OSGIN1, P2RX1, P3H1, P4HTM, PA2G4, PABPC1L, PACS2, PADI4, PAICS, PAK1IP1, PAN2, PAPOLA, PAQR8, PARP3, PARVB, PCF11, PCMTD2, PCNT, PCYOX1, PCYOX1L, PCYT2, PDAP1, PDCD4, PDE1B, PDIA3, PDIA4, PDIA6, PET117, PEX12, PFDN2, PFKP, PFN1, PGAM1, PGAM5, PGD, PHGDH, PHLDA2, PHYKPL, PIAS2, PIGG, PIGU, PIK3CB, PINK1, PKD1, PLA2G6, PLAU, PLCG2, PLD2, PLEC, PLEKHB2, PLK1, PMPCA, PNO1, PNP, PNPLA2, PNPLA6, POLA2, POLE3, POLR1G, POLR2C, POLR3K, POR, PPAT, PPP1CC, PPP2R3C, PPP3R1, PRDX1, PRDX3, PRDX4, PRIM1, PRKAG1, PRKAR1B, PRMT2, PRMT3, PRPF19, PRPS1, PRPS2, PRR11, PRTFDC1, PSMA3, PSMA4, PSMA6, PSMB2, PSMB8, PSMB9, PSMC2, PSMD12, PSMD13, PSMD7, PSMD8, PSME3, PSMG1, PTBP1, PTGES3, PTGES3L, PTP4A1, PTPMT1, PTPN18, PTPN22, PXMP2, PXN, PYCR2, PYM1, RAB11FIP3, RAB33B, RAB4B, RAB5B, RAB6A, RAB7A, RABAC1, RAD18, RAD23B, RAI1, RALA, RALGDS, RANBP1, RANGRF, RAP1GAP2, RBM12, RBM34, RBM5, RDH11, RETREG3, RETSAT, RFC3, RFC5, RFLNB, RFTN1, RGL2, RHOA, RINL, RIPOR2, RNASEH1, RNASEH2C, RNF135, RNF144A, RNF145, RNF44, RNFT1, ROGDI, RPA2, RPIA, RPL22L1, RPN1, RPP30, RPS10-NUDT3, RPS26, RRM1, RRM2, RRP15, RRP7A, RRP9, RRS1, RSRP1, RSU1, RTN2, RUBCN, RUVBL1, RUVBL2, RXRB, SAT1, SBF2, SCD, SCG5, SCLY, SDF2L1, SEC61B, SEC61G, SEC63, SEL1L3, SELENOS, SENP3, SENP7, SERBP1, SF3A3, SF3B6, SFXN1, SFXN4, SH2B3, SH2D2A, SH3BP5, SH3YL1, SHCBP1, SHQ1, SIAE, SIGLEC6, SIRT2, SKA3, SKIC2, SKP2, SLAIN2, SLBP, SLC15A3, SLC16A1, SLC16A13, SLC1A5, SLC24A1, SLC25A1, SLC25A10, SLC25A13, SLC25A19, SLC25A23, SLC25A29, SLC25A30, SLC25A32, SLC29A1, SLC29A2, SLC2A1, SLC2A11, SLC2A5, SLC35D2, SLC35E2B, SLC35F2, SLC35G1, SLC38A5, SLC39A14, SLC3A2, SLC43A2, SLC43A3, SLC45A3, SLC66A3, SLC71A1, SLC7A5, SLIRP, SMIM26, SMIM30, SMS, SMTN, SNAPC2, SNED1, SNN, SNRNP40, SNRPA1, SNRPE, SNTB1, SNX15, SNX21, SPACA9, SPCS3, SPIN4, SPR, SPTLC2, SQLE, SREBF2, SRM, SRP9, SRRM1, SRSF1, SSRP1, STARD4, STAT1, STAT2, STIP1, STK16, STN1, STOM, STRADA, STT3A, STX16, STX5, SUCNR1, SULT1A4, SUMF2, SUMO3, SUN2, SUPT16H, SUPV3L1, SURF4, SWI5, SYNJ2BP-COX16, TAF9, TAFAZZIN, TARBP1, TARDBP, TARS1, TATDN1, TBC1D17, TBCB, TBCC, TCP1, TCP11L2, TCTA, TDG, TEFM, TESC, TESK1, TFDP1, TFDP2, THBS3, THOP1, TIGAR, TIMCC, TIMM13, TIMM17A, TIMM23, TIMM44, TIMM50, TIMM8A, TINF2, TIPE2, TIPIN, TM4SF1, TM7SF2, TMED7, TMEM109, TMEM120A, TMEM126B, TMEM134, TMEM273, TMEM43, TMEM50B, TMEM63A, TMEM71, TMEM80, TMUB2, TNFRSF10B, TNFRSF8, TOGARAM1, TOM1L2, TOMM20, TOMM40, TOMM5, TOMM70, TP53I11, TP53I3, TPM4, TPX2, TRAP1, TRIM22, TRIP10, TRMT10B, TSC2, TSC22D3, TSFM, TSLIG3A, TSPAN32, TSR1, TST, TTLL3, TUBA1A, TUBA4A, TVP23C, TXN, TXNDC17, TYMS, UBA2, UBAP2L, UBE2C, UBE2D2, UBE2L3, UCHL5, UNG, UNK, UPF3A, UPK3BL2, UQCR10, UQCRC2, UQCRFS1, UQCRQ, USP1, USP21, USP53, UTP11, UTP18, UTP4, VASP, VDAC1, VEGFA, VEGFB, VMA21, VMA22, VNN2, VOPP1, VPS36, WARS1, WBP1, WDR1, WDR12, WDR4, WDR43, WDR44, WDR45, WDR5B, WDR77, XPC, XPOT, XRCC5, XRCC6, YARS1, YBX1, YJU2B, YPEL3, YPEL5, YWHAE, YWHAG, ZC3H15, ZFP28, ZFP36, ZFYVE19, ZFYVE21, ZMAT1, ZMAT3, ZMPSTE24, ZNF143, ZNF224, ZNF461, ZNF467, ZNF580, ZNF596, ZNF649, ZNF671, ZNF83, ZNF93, ZSCAN9, ZWINT, ZYX
Column: BNEO_NEO-2026-001080R1-mmc2.xlsx-HNT34_PITvs_VEH-SYMBOL

Paper: PMC13676112 (part 1 of 4)
